Paper: PMC8653905
Source: Rummagene, which extracts columns of genes from supplementary tables. Genes are given as human symbols even where the study used another organism, and not in the table's order.

Column: Table1.XLSX-Hallmark_cluster19-Genes
Caption: Click here for additional data file
Genes (15): ABCA5, ANPEP, D2HGDH, IDUA, IGF1R, IRF9, NABP1, PLEKHG2, RAPGEFL1, SBNO2, SLC6A6, STX16, TFRC, THEM4, TLR6

Column: Table1.XLSX-PheWas_cluster19-Genes
Caption: Click here for additional data file
Genes (55): ANO9, ANPEP, APOBEC3A, ATG16L2, CCDC146, CCNJL, CSF3R, CYP2S1, D2HGDH, DNHD1, DOCK5, DPEP3, EPM2AIP1, EZH1, FAM219A, FRY, GABBR1, GPR155, HRH2, IDUA, IGF1R, IL1R1, KCTD7, KDM5C, KRTCAP2, LENG8, MAPK8IP3, MGRN1, NABP1, NEK6, NKTR, NLRP1, PABPC1L, PHYKPL, POU6F1, RABL2A, SBNO2, SKIC2, SLC11A1, SLC35D1, SLC6A6, SLC8A1, SLC9A8, TCP11L2, THEM4, TTC14, TTLL3, TTLL5, VAMP1, ZFC3H1, ZMIZ2, ZNF341, ZNF506, ZNF692, ZNF862
